Source: Rummagene, which extracts columns of genes from supplementary tables. Genes are given as human symbols even where the study used another organism, and not in the table's order.

Genes (13): MRPS30, NOTCH2, FGFR2, MAP3K1, PIDD1, KLF4, CITED4, IGFBP5, STXBP4, CCND1, TERT, KLHDC7A, TET2
Column: fgene-09-00280.nxml--Target_genes
Caption: loci that are associated with genetic predisposition to breast cancer. To date, more than **1**  Overview of post-GWAS studies that have performed more extensive fine-scale mapping, in-silico prediction or functional analysisNOTCH2CITED4KLHDC7AALS2CR CASP8 CFLARIGFBP5FAM175A, HELQ, MRPS18C, HSPETET2MRPS30FGF10, MRPS30, HCN1TERTMAP3K1ESR1, PGRAKAP12, ESR1, RMND1, ZBTB2ESR1, RMND1, CCDC170CUX1, RASA4, PRKRIP1KLF4ZNF365 NRBF2FGFR2PIDD1CCND1CCND1, CUPID1, CUPID2CCDC91, PTHLHTOX3, LOC643714STXBP4ABHD8, ANKLE1

Paper: PMC6082943
